Gene lists read by software from the paper's tables and supplementary files (Rummagene). Names were converted to human gene symbols, whatever the organism studied; row order is not kept.

Genes (8): FGF1 FGF10 FGF13 FGF18 FGF2 FGF22 FGF5 FGF7
Column: biomolecules-15-01198.nxml-Table_1-FGF

Genes (11): FGF1 FGF10 FGF13 FGF18 FGF2 FGF20 FGF21 FGF5 FGF7 FGF8 FGF9
Column: biomolecules-15-01198.nxml-Table_2-Unnamed_0

Genes (13): FGF1 FGF10 FGF12 FGF13 FGF18 FGF2 FGF20 FGF21 FGF22 FGF5 FGF7 FGF8 FGF9
Column: biomolecules-15-01198.nxml-Table_3-FGF_Target

Paper: PMC12384696
